Paper: PMC11514931
Gene lists read by software from the paper's tables and supplementary files (Rummagene). Names were converted to human gene symbols, whatever the organism studied; row order is not kept.

Column: ACN3-11-2657.nxml-Table_2-Antigen
Genes (11): TNFRSF9, CCR4, CD38, CD19, CD8A, CCR6, CCR7, NCAM1, CCR10, CD14, CD4
